Paper: PMC11928343 (part 2 of 2)
Source: Rummagene, which extracts columns of genes from supplementary tables. Genes are given as human symbols even where the study used another organism, and not in the table's order.

Column: 18_2025_5641_MOESM2_ESM.xlsx-5_DG_all_GB-PDC-Unnamed_2
Genes (1173): A2M ABCA1 ABCA2 ABHD14A ABLIM1 ABR ACAA2 ACBD5 ACOX2 ACP5 ACSS1 ADA ADAM11 ADAM12 ADAM28 ADAM9 ADAMTS16 ADAMTS4 ADAMTSL1 ADCY2 ADCY7 ADCYAP1R1 ADD2 ADGRE5 ADGRG1 ADGRG6 ADGRL1 ADSS1 ADSS2 AEBP1 AFAP1L2 AFMID AGMO AGT AGTRAP AHRR AK1 AKAP6 AKNAD1 AKR1A1 ALDH3A1 ALDH3B1 ALDOC ALKBH7 ALPK2 ALYREF AMOTL2 AMPD2 AMPD3 ANGPTL1 ANK2 ANP32E ANXA1 ANXA4 ANXA6 AP1B1 APBA2 APC2 APIP APLN APOBEC3B APOBEC3C APOBEC3G APOE APOL1 APOL2 APOL3 APOL4 APOL6 ARAP1 ARF1 ARHGAP15 ARHGAP23 ARHGAP24 ARHGAP25 ARHGAP31 ARHGAP6 ARHGEF17 ARHGEF28 ARHGEF4 ARHGEF6 ARID4A ARID5B ARL6IP5 ARPC1B ARRDC2 ARSI ART3 ASAH2 ASAP3 ASCL1 ASIC4 ATE1 ATG9A ATOSB ATP1B1 ATP2A3 ATP2B2 ATP5F1A ATP5F1B ATP5F1D ATP5PB ATXN7L1 AZGP1 B3GALT5 B3GAT1 B4GALNT3 B4GALNT4 BABAM1 BAHCC1 BATF3 BBOX1 BCAR1 BCKDHA BCL2L1 BCL2L13 BCL3 BCL6 BDH2 BEGAIN BEX3 BLACAT1 BMP1 BMPR1B BOC BOK BPIFB1 BRI3 BST2 BTBD19 BTG2 BTN3A1 BTN3A2 C10orf90 C1R C1RL C1S C1orf54 C2CD2 C2CD4C C2orf80 C4orf54 CA11 CA14 CACNB1 CACNB3 CACNB4 CACNG5 CACNG8 CADM4 CALD1 CALR CAMK2B CAND2 CAP2 CAPG CAPN1 CAPZA1 CARD10 CARD8 CARMIL1 CASKIN2 CAVIN1 CBR3 CBS CC2D2A CCDC102A CCDC102B CCDC106 CCDC149 CCDC24 CCDC74A CCDC74B CCDC78 CCDC80 CCDC88B CCDC9B CCL2 CCN2 CCND1 CD109 CD34 CD44 CD79B CD9 CDC42EP1 CDIN1 CDK18 CDK20 CDK2AP1 CDKL1 CDKN1C CELF2 CELF5 CELSR1 CEND1 CERS4 CFAP298 CGREF1 CHD3 CHDH CHI3L1 CHMP2A CHN1 CHRNB1 CHST3 CHST6 CIB2 CITED1 CLASP1 CLIC1 CLIP1 CLIP3 CLPP CLU CMBL CNIH2 CNIH3 CNP CNPY1 CNTNAP1 COBL COL16A1 COL18A1 COL20A1 COL26A1 COL5A1 COL6A1 COL6A2 COL6A3 COL9A2 COL9A3 COQ3 COX5A COX7B CPEB1 CPEB2 CPNE5 CPNE7 CPXM1 CRAT CRB1 CRB2 CREB3L1 CRYAB CSF1 CSGALNACT1 CSNK1A1 CTPS2 CTSD CUBN CXADR CXCL14 CXCL16 CYB5R1 CYP2E1 CYSLTR2 CYSTM1 DAB2IP DBNDD1 DBP DCN DCTN6 DCX DDN DDOST DDR1 DDR2 DDX19B DEAF1 DENND2B DGKB DGLUCY DIPK1B DIXDC1 DKK3 DLG4 DLL3 DLX1 DMD DMTN DNAAF19 DNAJC17 DNAJC2 DNAJC22 DNALI1 DNASE1L1 DNASE2 DNPH1 DOCK10 DOK1 DOK4 DOK5 DPP6 DPYD DPYSL3 DPYSL5 DRAXIN DRC4 DSCAM DTX1 DTX3L DYNC1I1 E2F8 EBP ECH1 ECSCR EDA2R EDN3 EEF1A2 EEF1AKMT3 EEF2K EFEMP1 EFEMP2 EFNA1 EFNA2 EFS EHD2 ELMO1 ELOVL6 EMID1 EMILIN1 EML2 EML3 EMP3 ENKUR ENO1 ENO2 ENO3 EPB41L1 EPCIP EPHB2 ERAP1 ERAP2 ERBB3 ERGIC1 ESPL1 ETV1 ETV4 EVA1C EXOSC7 EZR F12 FAAP100 FABP7 FAH FAIM2 FAM114A1 FAM181A FAM241B FAM86B1 FAS FAXDC2 FBLIM1 FBLN2 FBXO2 FBXO32 FBXO36 FCGR2A FCGR2B FCGR2C FERMT1 FGF1 FGF11 FGFBP3 FHIT FIBIN FKBP10 FKBP8 FLOT1 FLT3LG FN3K FNDC3B FOXO6 FRMD3 FRMD4A FRMD4B FSD1 FST FXYD6 GAB2 GABRR2 GAD1 GALK1 GANC GAP43 GAPDH GAREM2 GAS2L1 GAS7 GASK1A GBP2 GCK GCNT2 GDPD2 GFAP GGT1 GHDC GIPR GJB1 GLI1 GLMP GMIP GNAS GNG11 GOT2 GPC1 GPD1 GPI GPKOW GPR139 GPR156 GPR162 GPR37L1 GPR88 GPX7 GRAMD1A GRIA1 GRIK4 GRIN2D GRIP2 GSE1 GSN GSTM4 GSTO1 GTF2IRD1 GTF3C6 HAGHL HAPLN4 HAS2 HBS1L HDAC5 HDAC7 HDAC9 HDDC2 HDGF HDGFL2 HELB HEPACAM HEXA HID1 HIP1 HLA-A HLA-B HLA-C HLF HMGA1 HMGA2 HMOX1 HOGA1 HOMER3 HOXC10 HS6ST2 HSCB HSDL2 HSP90B1 HSPB1 HUNK HVCN1 HYI ICAM1 ID3 IDH2 IDH3G IFI16 IFI35 IFI44L IFIT1 IFIT2 IFITM1 IFITM2 IFITM3 IFNGR2 IGDCC4 IGFBP5 IGLON5 IKBKE IL13RA1 IL17RA IL17RC IL27RA INAFM1 INF2 INHBE INPP4B IPCEF1 IQGAP2 IQSEC1 IRAK1 ISOC2 ITGAV ITGB8 JADE1 JADE2 JAKMIP3 JAM2 JAZF1 JUP KANK1 KAT7 KATNAL1 KAZALD1 KBTBD11 KCND2 KCNE4 KCNF1 KCNH2 KCNH3 KCNH4 KCNIP1 KCNIP2 KCNIP3 KCNJ16 KCTD9 KDELR3 KIAA1217 KIF16B KIF17 KIF20A KIFC3 KLHDC8A KLHDC8B KREMEN1 KRT80 LAMB1 LAMB3 LAMP5 LAMTOR2 LDB2 LDHA LEMD1 LGALS1 LGALS3BP LIF LIMK1 LIMK2 LINGO1 LITAF LMNB1 LMO2 LMTK1 LOC728743 LONRF3 LOXL1 LOXL2 LOXL3 LPAR1 LPIN3 LPL LRFN4 LRP1B LRP8 LRRC40 LRRC41 LRRN2 LRRN3 LRRTM2 LSM1 LTAP1 LTBP1 LTBP2 LTBP3 LTBP4 LUM LY6E LYPLA1 LZTS2 MACROD1 MAGED1 MAGI1 MAOB MAP2K5 MAP3K11 MAP3K20 MAP3K6 MAP3K7CL MAP4K2 MAPK10 MAPK3 MAPKAPK3 MAPKAPK5 MASP1 MAST4 MBNL3 MCAM MCCC2 MCF2L MCHR1 MCUB MDH2 MEGF10 MELTF MEST MFAP4 MGAT3 MGLL MICALL1 MLC1 MLKL MLLT11 MLLT6 MLST8 MORN4 MOV10 MRAP2 MRAS MRPL21 MRPL49 MRPS18B MRPS18C MSI1 MSRA MTA2 MTMR1 MTMR2 MTSS2 MTTP MUC1 MVK MX1 MXRA7 MYD88 MYG1 MYH7 MYL12A MYO5B MYOF MYORG MYRF MYT1 N4BP2L1 NABP2 NACC2 NAGLU NAMPT NAV1 NCKAP5 NCR3LG1 NCS1 NDP NDRG4 NDST1 NDUFA9 NDUFB10 NDUFB5 NDUFS2 NECAB2 NEK6 NEURL1B NEXN NFATC4 NFIC NFIX NFU1 NFYC NIBAN2 NIPSNAP1 NKAIN4 NLN NLRC5 NME1 NME3 NME4 NMI NNMT NNT NOL4L NOTCH3 NPAS1 NPR1 NQO1 NR1D1 NRBP2 NRN1 NRP1 NRSN2 NT5C NTNG2 NUDT3 NUP210 NUP88 NUPR1 NXPH1 NYAP1 NYNRIN OAF OAS1 OAS2 OAS3 OBSCN OBSL1 OGDHL OLFM2 ORAI2 OSBP2 OSBPL3 OSMR OXCT1 OXR1 P3H3 P3H4 PACSIN3 PALD1 PALLD PALM2AKAP2 PAQR7 PARP10 PARP12 PARP14 PARP3 PARP9 PATJ PBX2 PCBD1 PCBP4 PCDHB10 PCDHB11 PCDHB14 PCDHB4 PCDHB6 PCDHGA10 PCDHGC5 PCOLCE PCOLCE2 PCP4 PCYT1B PDCD2L PDCL3 PDE1C PDE9A PDGFRB PDK1 PDLIM1 PDLIM2 PDP1 PDPN PECR PEG10 PER2 PER3 PFKFB2 PFKM PFN2 PGAM1 PGAP1 PGGHG PGM5 PHF19 PHLDA1 PHLDA3 PHLDB2 PHYHIP PIANP PICK1 PIEZO1 PIGT PIK3AP1 PIK3IP1 PIMREG PIPOX PIR PITPNM2 PITPNM3 PKM PKN1 PKN3 PLA2G3 PLAAT3 PLAAT4 PLAT PLB1 PLCD1 PLCD4 PLD6 PLEKHA2 PLEKHA4 PLEKHA6 PLEKHB1 PLIN3 PLK1 PLLP PLOD3 PLP1 PLPP2 PLPP3 PLPPR4 PLPPR5 PLTP PLXNB1 PLXNB3 PLXND1 PMP22 PNCK PNMA8B PNPO PON2 POU6F1 PPFIA3 PPFIA4 PPFIBP1 PPFIBP2 PPIF PPIL1 PPP1CB PPP1R14B PPP1R18 PPP1R9A PPP2R2B PPT1 PRDX2 PRICKLE2 PRKAR1B PRKCD PRKCZ PROX1 PRPH PRR13 PRR36 PRR5L PRRT2 PRRX2 PRTFDC1 PRUNE2 PRX PRXL2C PSMB10 PSMB2 PSMB8 PSMC3 PSMD8 PSME1 PSME2 PSPC1 PSRC1 PTCH1 PTCHD1 PTGDS PTGES PTGES2 PTGFRN PTK2B PTP4A3 PTPA PTPRE PTPRN2 PTPRS PUS7L PXDC1 PXDN QKI QPRT RAB13 RAB26 RAB38 RAB3D RAB7B RABL3 RAD51AP1 RALGDS RAMP1 RAMP2 RAP1GAP RAPGEF3 RAPGEFL1 RARA RARG RASA3 RASL10B RASSF7 RBBP9 RBM3 RCC1L RCOR2 RDH10 REEP2 RELB RELL2 RENBP REPIN1 RETREG1 RFTN1 RFTN2 RGR RGS14 RGS19 RGS20 RGS3 RGS6 RGS8 RHBDF2 RHBDL2 RHOBTB1 RHOQ RHOU RIMS3 RIN1 RIPOR1 RLBP1 RND2 RNF112 RNF207 ROBO3 ROM1 RPS6KA4 RPS6KB2 RSPRY1 RTKN RTP4 RUFY3 RUNX1 RUNX2 RYR3 S100A13 S100A2 S100A4 S100A6 S1PR2 SAMD10 SAMM50 SAPCD2 SBNO2 SCARA3 SCARB1 SCMH1 SCN4B SCRN1 SCRN2 SDC1 SDC3 SDF4 SDHB SDSL SEC14L2 SELENOM SEMA3A SEMA3B SEMA4B SEMA6B SEPTIN6 SEPTIN9 SERPINH1 SERTAD3 SFXN4 SFXN5 SH2D4A SH2D5 SH3BGRL3 SH3BP1 SH3BP2 SH3TC2 SHC1 SHD SHFL SHKBP1 SIRPA SIX4 SKA2 SLC11A2 SLC12A7 SLC15A3 SLC18A1 SLC20A2 SLC22A5 SLC25A18 SLC25A25 SLC25A40 SLC25A45 SLC27A3 SLC27A5 SLC2A3 SLC35F1 SLC38A1 SLC38A6 SLC39A11 SLC39A4 SLC43A3 SLC45A3 SLC4A3 SLC67A1 SLC6A6 SLC6A9 SLCO4A1 SMARCA1 SMARCD3 SMOC1 SMPDL3A SMS SMYD2 SNCAIP SNRPB2 SOCS2 SOCS3 SOD3 SORD SOX6 SP100 SPACA6 SPARCL1 SPATA20 SPATA24 SPEG SPHK1 SPMIP4 SPOCK1 SPP1 SPRED3 SPTBN2 SRC SRCIN1 SREBF1 SRI SRSF8 SSX2IP ST6GALNAC4 ST6GALNAC6 ST8SIA5 STARD10 STAT5A STC1 STEAP3 STING1 STK32A STK32B SUCLG2 SULF2 SUSD1 SVIL SYDE1 SYNGAP1 SYNGR1 SYNGR3 SYNJ2 SYNPO SYT12 TACC2 TAFA5 TAGLN3 TAMALIN TAPBP TAPBPL TBKBP1 TBL1XR1 TCF12 TCF3 TCN2 TEAD2 TEKT2 TENT2 TENT5B TFAP2A TFRC TGFB1I1 TGFB3 TGIF2 THBS3 THBS4 THRA THSD1 TIE1 TIMCC TIMP2 TIMP4 TLE2 TLE5 TLE6 TLK1 TM4SF1 TMBIM1 TMCO4 TMEM117 TMEM126B TMEM169 TMEM222 TMEM223 TMEM229B TMEM231 TMEM54 TMEM67 TMPRSS5 TMUB1 TNC TNFAIP2 TNFRSF14 TNNT1 TNS2 TP53I11 TPI1 TPPP3 TRAF1 TRAF5 TRAPPC13 TRIL TRIM16 TRIM2 TRIM22 TRIM47 TRIP6 TRMT11 TRPM3 TRPM8 TRPT1 TRUB2 TSHZ3 TSKU TSPAN11 TSPAN15 TSPOAP1 TTC24 TTYH2 TUBA1A TUBA4A TXNDC15 TXNRD2 TYRO3 UAP1L1 UBA7 UBASH3B UBE2E1 UBE2M UBXN11 UBXN8 UCP2 UFC1 UGDH UGP2 UNC93B1 UQCRC1 UROD USP18 USP2 UTP4 VAMP5 VARS1 VASP VCAN VEGFB VEPH1 VIT VMA22 VPS11 VPS37B VPS51 VPS52 VXN WDR12 WDR49 WIPF3 WSB2 WWC1 WWP2 YIPF2 YME1L1 YWHAZ ZBTB2 ZBTB4 ZBTB47 ZBTB7B ZC3H7B ZDHHC23 ZFP36L2 ZHX2 ZMYND8 ZNF219 ZNF251 ZNF385A ZNF395 ZNF521 ZNF532 ZNF608 ZNF613 ZNF618 ZNF629 ZNF827

Column: 18_2025_5641_MOESM3_ESM.xlsx-6_DG_all_datasets-Communally_deregulated_genes_in_the_3_GB-PDC
Genes (185): ACSS1 ADAM22 ADM AEBP1 AIF1L ALDOA ALG6 APBB2 ASF1A ASRGL1 ATAD2 ATP6V0E2 AXL BCAN BCL7A C1R C1RL C3 CADM2 CAPN2 CBX5 CCDC12 CCL2 CCNE2 CD44 CEBPD CENPF CENPK CHI3L2 CHL1 CKAP2 CKB CLASP2 CLSPN CLTA CLU COL11A1 COL6A2 CPXM1 CSPG5 DCX DEK DEPDC1B DLL3 DNMT1 DPF1 DPYD DTL DTYMK E2F1 EBF4 EFEMP1 EIF1 ELL2 EPHB1 EPN2 ETV1 EXOSC8 EZH2 FANCG FANCI FKBP3 FNBP1L FRMD4A FSCN1 GAK GALNT15 GBP2 GLCCI1 GNB1 GNG2 GNG4 GPI GPM6A GRIA2 GRIA4 H2AZ2 HAUS1 HDAC2 HELLS HES6 HNRNPA1 HS3ST1 IDH2 IDS JPT1 KLHL23 KNTC1 LDHB LMF1 LRRN1 MAP1B MAP2 MAPK8IP1 MATR3 MCM4 MCM7 MIS18BP1 MMP2 MMS22L MPHOSPH9 MSH2 MTSS1 MYBPH MYO10 NAMPT NASP NCAM1 NCAPG NCAPG2 NDRG1 NDRG2 NES NFIB NIN NNMT NOVA1 NPAS2 NRXN1 NUP210 NXPH1 OLIG1 OLIG2 PACC1 PAFAH1B3 PARP1 PBX1 PGK1 PKP4 PLP1 POLR2F PRC1 RAB14 RACGAP1 RAD51AP1 REEP1 RMI1 RNASEH2A RNASEH2B RTKN2 S100B SAA1 SAE1 SCN3A SERINC5 SESN3 SFXN1 SIGMAR1 SLC1A1 SLC22A17 SLC39A14 SMC2 SOD2 SOX4 SOX6 SOX8 SPECC1 SPP1 SRGAP3 SRSF10 STMN1 STMN2 SUB1 TCF12 TCF4 TIMP2 TMEFF2 TMEM132B TMEM98 TMPO TNC TOP2A TUBB UBC UBE2E3 UBXN2A UNC80 UPF3B YEATS4 YWHAQ ZDHHC22 ZMYND8 ZNF300 ZNF704 ZNF711

Column: 18_2025_5641_MOESM3_ESM.xlsx-6_DG_all_datasets-Unnamed_1
Genes (133): ACSS1 ADAM22 AIF1L ALG6 APBB2 ASF1A ASRGL1 ATAD2 ATP6V0E2 BCAN BCL7A CADM2 CBX5 CCDC12 CCNE2 CENPF CENPK CKAP2 CKB CLASP2 CLSPN CLTA CPXM1 CSPG5 DCX DEK DEPDC1B DLL3 DNMT1 DPF1 DTL DTYMK E2F1 EPN2 ETV1 EXOSC8 EZH2 FANCG FANCI FKBP3 FNBP1L FRMD4A FSCN1 GLCCI1 GNG2 GNG4 GPM6A GRIA2 GRIA4 H2AZ2 HAUS1 HDAC2 HELLS HES6 HNRNPA1 IDH2 JPT1 KLHL23 KNTC1 LDHB LMF1 LRRN1 MAP2 MATR3 MCM4 MCM7 MIS18BP1 MMP2 MMS22L MPHOSPH9 MSH2 MTSS1 MYO10 NASP NCAM1 NCAPG NCAPG2 NFIB NIN NOVA1 NUP210 NXPH1 OLIG1 OLIG2 PACC1 PAFAH1B3 PARP1 PBX1 PKP4 PLP1 POLR2F PRC1 RACGAP1 RAD51AP1 REEP1 RMI1 RNASEH2A RNASEH2B RTKN2 SAE1 SERINC5 SESN3 SFXN1 SIGMAR1 SLC1A1 SLC22A17 SMC2 SOX4 SOX6 SOX8 SPECC1 SRGAP3 SRSF10 STMN1 SUB1 TCF12 TCF4 TMEM132B TMEM98 TMPO TOP2A TUBB UBE2E3 UBXN2A UNC80 UPF3B YEATS4 YWHAQ ZDHHC22 ZMYND8 ZNF300 ZNF704 ZNF711

Column: 18_2025_5641_MOESM3_ESM.xlsx-6_DG_all_datasets-Unnamed_2
Genes (20): AEBP1 C1R C1RL C3 CCL2 CD44 CEBPD CHI3L2 CLU DPYD EFEMP1 ELL2 GALNT15 GBP2 MYBPH NAMPT NNMT SAA1 SLC39A14 SOD2

Column: 18_2025_5641_MOESM3_ESM.xlsx-7_DG_NAM-PDC_and_datasets-Communally_deregulated_genes_in_the_3_GB-PDC_and_the_4_datasets
Genes (53): ACSS1 AEBP1 ALG6 ATP6V0E2 C1R C1RL CADM2 CCL2 CCNE2 CD44 CLSPN CLU COL6A2 CPXM1 DCX DLL3 DPYD EFEMP1 EIF1 EPN2 ETV1 FANCI FNBP1L FRMD4A GBP2 GPI GPM6A IDH2 KNTC1 MAP1B MTSS1 NAMPT NDRG1 NIN NNMT NPAS2 NUP210 NXPH1 OLIG2 PKP4 PLP1 RAD51AP1 REEP1 SOX6 SPP1 STMN2 TCF12 TIMP2 TMEM132B TNC ZDHHC22 ZMYND8 ZNF711

Column: 18_2025_5641_MOESM3_ESM.xlsx-7_DG_NAM-PDC_and_datasets-Unnamed_1
Genes (10): ALG6 CADM2 CCNE2 CLSPN FNBP1L NIN PKP4 REEP1 TMEM132B ZNF711

Column: 18_2025_5641_MOESM3_ESM.xlsx-7_DG_NAM-PDC_and_datasets-Unnamed_2
Genes (11): AEBP1 C1R C1RL CCL2 CD44 CLU DPYD EFEMP1 GBP2 NAMPT NNMT
